Source: Rummagene, which extracts columns of genes from supplementary tables. Genes are given as human symbols even where the study used another organism, and not in the table's order.

Genes (987): A1BG ACAN ACE ACP1 ACP5 ACP6 ACVRL1 ADA2 ADAM23 ADAM9 ADAMTS13 ADAMTS5 ADAMTSL1 ADGRG1 ADH1A ADH1C ADH4 ADH5 ADH6 ADH7 ADIPOQ ADK ADM2 AFM AGRN AGRP AGT AHSG AKR1A1 AKR1B1 AKR1C3 ALCAM ALDH1A1 ALDH2 ALDH3A1 ALDH3B1 ALDH6A1 ALOX15B ALPG AMBP AMY1A AMY2A AMY2B ANG ANGPT1 ANGPT2 ANGPTL1 ANGPTL3 ANGPTL4 ANTXR2 ANXA1 ANXA2 AOC1 AOC2 APCS APOA1 APOA4 APOA5 APOB APOBEC3G APOC1 APOC3 APOE APOF APOH APOL1 APP ARSA ART4 ASGR1 ASIP ASPN ATP1B2 ATRN AZGP1 B4GALT1 BCAM BCAN BCHE BDNF BMP1 BMP7 BMPER BOC BOLA1 BOLA3 BPHL BPI BPIFA2 BPIFB1 BPNT1 BRSK2 BST1 BTC BTD BTN3A3 BTNL8 C1QC C1QL1 C1QTNF5 C1QTNF9 C1R C1RL C1S C3 C4BPA C5 C6 C7 C8G C9 CA1 CA10 CA11 CA12 CA13 CA3 CA6 CA8 CACNA2D3 CALCB CAMK2D CAMP CAPN2 CASP3 CAT CBLN1 CBLN4 CBR1 CBR3 CCDC80 CCL11 CCL14 CCL16 CCL17 CCL18 CCL19 CCL21 CCL22 CCL23 CCL25 CCL27 CCL28 CCL3 CCL3L1 CCL5 CCL7 CCL8 CCN4 CCN5 CCNH CD109 CD14 CD160 CD177 CD200 CD200R1 CD209 CD244 CD248 CD274 CD300A CD300C CD33 CD36 CD4 CD46 CD48 CD55 CD58 CD59 CD5L CD68 CD7 CD72 CD86 CD8A CDCP1 CDH5 CDNF CEACAM8 CEL CELA2A CES1 CFD CFH CFHR1 CFHR2 CFHR3 CFHR4 CFHR5 CFI CHAD CHGA CHGB CHI3L1 CHI3L2 CHIT1 CHL1 CHRD CHRDL2 CHST11 CHST12 CHST4 CHST9 CILP2 CLEC11A CLEC3B CLEC4C CLPS CLSTN1 CNDP1 CNP CNTFR CNTN1 CNTN2 CNTN4 COCH COL10A1 COL15A1 COL18A1 COL1A1 COL28A1 COL2A1 COL3A1 COL6A1 COL6A2 COL6A3 COL9A1 COLEC10 COMP COMT CP CPA4 CPB1 CPB2 CPM CPN2 CPQ CPXM1 CPZ CR1 CR2 CREG1 CRH CRHBP CRIPTO CRISP2 CRISPLD2 CRLF1 CRP CRTAC1 CRTAM CSF1R CSF2RB CSK CST1 CST2 CST3 CST4 CST5 CST6 CST7 CTRB1 CTRB2 CTSB CTSD CTSE CTSF CTSH CTSS CTSV CTSZ CX3CL1 CXCL1 CXCL10 CXCL11 CXCL12 CXCL16 CXCL5 CXCL6 CXCL9 CYB5D2 CYTL1 DAPK2 DCLK1 DDOST DEFA5 DEFB1 DEFB104A DEFB4A DKK1 DKK3 DKKL1 DLD DLK1 DLL4 DMKN DNAJB11 DPEP1 DPEP2 DPP7 DPT DSCAM DUT EBI3 ECM1 EDAR EDIL3 EFEMP1 EFNA5 EGF EGFLAM EGFR EGLN1 ELANE EMILIN3 ENDOU ENG ENGASE ENPEP ENPP2 ENPP5 ENPP6 ENPP7 ENTPD1 ENTPD6 EPHA1 EPHA10 EPHA2 EPHA4 EPHA5 EPHB1 EPHB2 EPHB4 EPHB6 EPO ERAP1 ERBB3 ESAM ESM1 F10 F11 F13B F2 F5 F7 FABP1 FABP2 FABP4 FAM20A FAM3B FAP FAS FASN FBLN1 FBLN5 FBP1 FCER2 FCGR2A FCGR2B FCGR3A FCGR3B FCN1 FCN2 FCN3 FCRL1 FCRL3 FCRL4 FCRL6 FER FGF2 FGF23 FGFBP1 FGFBP3 FGFR1 FGFR3 FGG FGL1 FGL2 FGR FJX1 FKBP1B FKBP2 FKBP4 FKBP7 FLRT2 FLT1 FLT4 FMOD FN1 FOLH1 FOLR2 FOLR3 FRZB FSTL1 FSTL3 FSTL4 GAA GALP GAPDH GAS6 GC GDF15 GFER GGH GGPS1 GHR GIP GKN2 GLB1 GLO1 GLUL GNLY GNPTG GNRH2 GNS GP1BA GP5 GPC1 GPC5 GPC6 GPNMB GPX7 GREM1 GREM2 GRN GSN GSR GSS GSTA1 GSTM1 GSTM3 GSTM4 GSTO1 GSTP1 GSTT2B GSTZ1 GUCA2B GUSB GZMA GZMB GZMK GZMM H6PD HABP4 HAGH HAPLN1 HAPLN4 HBEGF HDGF HEBP1 HGF HGFAC HHIP HMOX1 HP HPGDS HPSE HRG HSD17B14 HSP90B1 HSPB1 HSPG2 HTN3 HTRA1 HYAL1 IBSP ICAM1 ICAM4 ICOSLG IDO1 IFNAR1 IFNGR1 IFNL3 IGF1R IGF2R IGFALS IGFBP1 IGFBP2 IGFBP3 IGFBP4 IGFBP5 IGFBP6 IGFBP7 IGLL1 IGSF8 IHH IL10RB IL11RA IL12B IL12RB1 IL15RA IL16 IL17B IL17RA IL18R1 IL18RAP IL1R1 IL1R2 IL1RAP IL1RN IL20RA IL22 IL22RA2 IL2RA IL2RB IL33R IL36R IL5RA IL6R IL6ST IL7R IL9 INHBA INHBB INHBC INSL5 INSR IRAK4 ISG15 ISLR2 ITGA2 ITIH1 ITIH2 ITIH3 ITIH4 ITIH5 ITLN1 JAG1 KDR KIR2DL3 KIR2DL4 KIRREL2 KIT KL KLK10 KLK11 KLK12 KLK13 KLK14 KLK3 KLK7 KLK8 KLKB1 KLRB1 KNG1 KYNU LACRT LAG3 LAMC2 LAP3 LBP LCN1 LCN2 LCT LDHA LDHB LEAP2 LECT2 LEFTY2 LEPR LGALS3 LGALS3BP LGALS9 LGMN LGR4 LGR5 LHB LIFR LILRA2 LILRA4 LILRA5 LILRA6 LILRB1 LILRB2 LILRB5 LINGO1 LIPN LOXL3 LPO LRIG3 LRP8 LRPAP1 LRRC4B LRRC4C LTBP4 LTF LUM LY75 LY9 LYZ MANBA MANF MAP2K1 MAP2K3 MAP3K3 MAPK12 MAPK13 MAPK3 MAPK8 MAPK9 MAPKAPK2 MARK3 MASP1 MATN2 MATN3 MATN4 MBL2 MCL1 MDK MET METAP1 MFAP2 MFAP4 MFGE8 MFNG MGP MIA MIF MINPP1 MLN MMP1 MMP10 MMP13 MMP16 MMP19 MMP2 MMP7 MMP8 MMP9 MPO MRC1 MRC2 MSMB MSMP MSR1 MST1 MUC16 MUSK MVD MYOC NAAA NAGLU NAXE NBL1 NCAM1 NCAN NCR1 NECTIN2 NECTIN4 NEGR1 NEK7 NELL1 NFKB1 NID1 NID2 NLGN1 NLGN2 NMB NMT1 NNMT NOG NOTCH1 NOTCH3 NOTUM NPNT NPPA NPPB NPTX2 NPW NQO1 NQO2 NRBP1 NRP1 NRXN3 NT5E NTF3 NTM NTN1 NTN4 NTNG1 NTRK2 NTRK3 NUCB1 OBP2B OGN OLFM2 OLFML3 OLR1 OMD OMG OPCML OXT P4HB PAK4 PAM PARP1 PATE4 PCOLCE PCOLCE2 PCSK1 PCSK2 PCSK7 PCSK9 PCYOX1 PDCD1LG2 PDE4A PDE5A PDGFA PDGFD PDGFRA PDGFRB PDGFRL PDK1 PENK PF4 PF4V1 PGD PGLYRP1 PGLYRP2 PGLYRP3 PI3 PIGR PIK3CG PIP PKLR PLA2G12B PLA2G2A PLA2G7 PLA2R1 PLAT PLAU PLAUR PLCG2 PLEK PLG PLTP PLXNC1 PMEL PNLIP PNLIPRP1 PNLIPRP2 PNP POGLUT1 POMC POR POSTN PPIC PPID PPIE PPIH PPIL1 PPT1 PRCP PREP PRKCA PRKCB PRKCSH PROC PROK2 PROS1 PRSS1 PRSS22 PRSS27 PRSS3 PRSS8 PRTN3 PSAP PSMB1 PSMB4 PTGDS PTGFRN PTHLH PTK7 PTN PTPN7 PTPRJ PTPRS PXDN PYGL PYY PZP QDPR QPCT QSOX2 RBP4 RECQL REG1A REG1B REG3A REG3G REG4 RELT REN RET RETN RIPK2 RNASE1 RNASE2 RNASE3 RNASE4 RNASE6 RNASET2 RNPEP ROR1 ROR2 RPN1 RPS6KA1 RRM1 RRM2B RSPO1 RSPO3 RSPO4 RTN4R S100A12 S100A7 S100A9 SAA1 SAA2 SAA4 SCG3 SCGB3A1 SCGN SCUBE1 SCUBE3 SDF2 SECTM1 SELE SELL SELP SELPLG SEMA3C SEMA3E SEMA3G SEMA4D SEMA6B SEMA7A SERPINA1 SERPINA10 SERPINA11 SERPINA12 SERPINA3 SERPINA4 SERPINA5 SERPINA9 SERPINB1 SERPINB13 SERPINB4 SERPINB5 SERPINB8 SERPINC1 SERPIND1 SERPINE1 SERPINE2 SERPINF1 SERPINF2 SERPING1 SFRP1 SFRP4 SFTPB SFTPD SGK3 SHBG SHH SIAE SIGLEC1 SIGLEC12 SIGLEC5 SIGLEC6 SIGLEC7 SIGLEC9 SIRPA SIRPB1 SIRPG SLAMF6 SLAMF7 SLIT2 SLPI SMOC1 SMOC2 SMPD1 SMPDL3A SNAP29 SNCA SOD3 SORD SPARC SPARCL1 SPHK1 SPINK1 SPINK2 SPINK4 SPINK5 SPINK6 SPINT1 SPINT2 SPINT3 SPOCK2 SPOCK3 SPON2 SPP1 SRGN ST3GAL1 STAT3 STAT6 STC1 SULT1A3 SULT2A1 SYK TAC1 TAFA5 TAPBPL TCN1 TCN2 TEC TEK TF TFF1 TFF2 TFF3 TFPI TFPI2 TFRC TG TGFBI TGFBR3 TGM2 TGM3 THBS1 THBS2 THBS3 THBS4 THSD1 TIE1 TIMP2 TIMP3 TIMP4 TINAGL1 TLL1 TLR1 TLR2 TLR3 TNC TNFAIP6 TNFRSF11B TNFRSF17 TNFRSF19 TNFRSF1A TNFRSF1B TNFRSF21 TNFSF12 TNFSF13B TNFSF14 TNFSF15 TNFSF8 TNR TPP1 TPSAB1 TREM1 TRIO TSG101 TTL TWSG1 TXNDC12 TYRO3 UBE2N UCMA UGT1A1 UGT1A6 ULK3 UPP1 VASN VEGFA VEGFC VIM VIT VSIR VWA1 VWA2 VWC2 VWF WFDC2 WFIKKN1 WFIKKN2 WIF1 XCL2
Column: aging-16-205867-s004.xlsx-Supplementary_Table_3-Unnamed_4

Genes (965): A1BG ACAN ACE ACP1 ACP5 ACP6 ACVRL1 ADA2 ADAM23 ADAM9 ADAMTS13 ADAMTS5 ADAMTSL1 ADGRE5 ADGRG1 ADH1A ADH1B ADH4 ADH5 ADH6 ADH7 ADIPOQ ADK ADM2 AFM AGRN AGRP AGT AHSG AKR1A1 AKR1B1 AKR1C3 ALCAM ALDH1A1 ALDH2 ALDH3A1 ALDH6A1 ALOX15B ALPG AMBP AMY1A AMY2A AMY2B ANG ANGPT1 ANGPT2 ANGPTL1 ANGPTL3 ANGPTL4 ANTXR2 ANXA1 ANXA2 AOC1 AOC2 APCS APOA1 APOA4 APOA5 APOB APOBEC3G APOC1 APOC3 APOE APOF APOH APOL1 APP ARSA ART4 ASGR1 ASIP ASPN ATP1B2 ATRN AZGP1 B4GALT1 BCAM BCAN BCHE BDNF BMP1 BMP7 BMPER BOC BOLA1 BOLA3 BPHL BPI BPIFA2 BPIFB1 BPNT1 BRSK2 BST1 BTC BTD BTN3A3 BTNL8 C1QC C1QL1 C1QTNF5 C1QTNF9 C1R C1RL C1S C3 C4BPA C5 C6 C7 C8G C9 CA1 CA10 CA11 CA12 CA13 CA3 CA6 CA8 CACNA2D3 CALCB CAMK2D CAMP CAPN2 CASP3 CAT CBLIF CBLN1 CBLN4 CBR1 CBR3 CCDC80 CCL11 CCL17 CCL19 CCL21 CCL22 CCL25 CCL27 CCL28 CCL7 CCL8 CCN3 CCN4 CCN5 CCNH CD109 CD14 CD160 CD200 CD200R1 CD209 CD244 CD248 CD274 CD300A CD300C CD33 CD36 CD4 CD46 CD48 CD55 CD58 CD59 CD5L CD68 CD7 CD72 CD86 CD8A CDCP1 CDH5 CDNF CEACAM8 CEL CELA2A CES1 CFD CFH CFHR1 CFHR2 CFHR3 CFHR4 CFHR5 CFI CHAD CHGA CHGB CHI3L1 CHI3L2 CHIT1 CHL1 CHRD CHRDL2 CHST11 CHST12 CHST4 CHST9 CILP2 CLEC11A CLEC3B CLEC4C CLPS CLSTN1 CNDP1 CNP CNTFR CNTN1 CNTN2 CNTN4 COCH COL10A1 COL15A1 COL18A1 COL1A1 COL28A1 COL2A1 COL3A1 COL6A1 COL6A2 COL6A3 COL9A1 COLEC10 COMP COMT CP CPA4 CPB1 CPB2 CPM CPN2 CPQ CPXM1 CPZ CR1 CR2 CREG1 CRH CRHBP CRIPTO CRISP2 CRISPLD2 CRLF1 CRP CRTAC1 CRTAM CSF1R CSF2RB CSK CST1 CST2 CST3 CST4 CST5 CST6 CST7 CTRB1 CTRB2 CTSB CTSD CTSE CTSF CTSH CTSS CTSV CTSZ CX3CL1 CXCL1 CXCL10 CXCL11 CXCL12 CXCL16 CXCL5 CXCL6 CXCL9 CYB5D2 CYTL1 DAPK2 DCLK1 DDOST DEFA5 DEFB1 DEFB104B DEFB4A DKK1 DKK3 DKKL1 DLD DLK1 DLL4 DMKN DNAJB11 DPEP1 DPEP2 DPP7 DPT DSCAM DUT EBI3 ECM1 EDAR EDIL3 EFEMP1 EFNA5 EGF EGFLAM EGFR EGLN1 EMILIN3 ENDOU ENG ENGASE ENPEP ENPP2 ENPP5 ENPP6 ENPP7 ENTPD1 ENTPD6 EPHA1 EPHA10 EPHA2 EPHA4 EPHA5 EPHB1 EPHB2 EPHB4 EPHB6 EPO ERAP1 ERBB3 ESAM ESM1 F10 F11 F13B F2 F5 F7 FABP1 FABP2 FABP4 FAM20A FAM3B FAP FAS FASN FBLN1 FBLN5 FBP1 FCER2 FCGR2A FCGR2B FCGR3A FCGR3B FCN1 FCN2 FCN3 FCRL1 FCRL3 FCRL4 FCRL6 FER FGF2 FGF23 FGFBP1 FGFBP3 FGFR1 FGFR3 FGG FGL1 FGL2 FGR FJX1 FKBP1B FKBP2 FKBP4 FKBP7 FLRT2 FLT1 FLT4 FMOD FN1 FOLH1 FOLR2 FOLR3 FRZB FSTL1 FSTL3 FSTL4 GAA GALP GAPDH GAS6 GC GDF15 GFER GGH GGPS1 GHR GIP GKN2 GLB1 GLO1 GLUL GNLY GNPTG GNRH2 GNS GP1BA GP5 GPC1 GPC5 GPC6 GPNMB GPX7 GREM1 GREM2 GRN GSN GSR GSS GSTA1 GSTM1 GSTM3 GSTM4 GSTO1 GSTP1 GSTZ1 GUCA2B GUSB GZMA GZMB GZMK GZMM H6PD HABP4 HAGH HAPLN1 HAPLN4 HBEGF HDGF HEBP1 HGF HGFAC HHIP HMOX1 HP HPGDS HPSE HRG HSD17B14 HSP90B1 HSPB1 HSPG2 HTN3 HTRA1 HYAL1 IBSP ICAM1 ICAM4 ICOSLG IDO1 IFNAR1 IFNGR1 IFNL3 IGF1R IGF2R IGFALS IGFBP1 IGFBP2 IGFBP3 IGFBP4 IGFBP5 IGFBP6 IGFBP7 IGLL1 IGSF8 IHH IL10RB IL11RA IL12B IL12RB1 IL15RA IL16 IL17B IL17RA IL18R1 IL18RAP IL1R1 IL1R2 IL1RAP IL1RN IL20RA IL22 IL22RA2 IL2RA IL2RB IL33R IL36R IL5RA IL6R IL6ST IL7R IL9 INHBA INHBB INHBC INSL5 INSR IRAK4 ISG15 ISLR2 ITGA2 ITIH1 ITIH2 ITIH3 ITIH4 ITIH5 ITLN1 JAG1 KDR KIRREL2 KIT KL KLK10 KLK11 KLK12 KLK13 KLK14 KLK3 KLK7 KLK8 KLKB1 KLRB1 KNG1 KYNU LACRT LAG3 LAMC2 LAP3 LBP LCN1 LCN2 LCT LDHA LDHB LEAP2 LECT2 LEFTY2 LEPR LGALS3 LGALS3BP LGALS9 LGMN LGR4 LGR5 LHB LIFR LILRA2 LILRA6 LILRB1 LILRB2 LILRB5 LINGO1 LIPN LOXL3 LPO LRIG3 LRP8 LRPAP1 LRRC4B LRRC4C LTBP4 LTF LUM LY75 LY9 LYZ MANBA MANF MAP2K1 MAP2K3 MAP3K3 MAPK12 MAPK13 MAPK3 MAPK8 MAPK9 MAPKAPK2 MARK3 MASP1 MATN2 MATN3 MATN4 MBL2 MCL1 MDK MET METAP1 MFAP2 MFAP4 MFGE8 MFNG MGP MIA MIF MINPP1 MLN MMP1 MMP10 MMP13 MMP16 MMP19 MMP2 MMP7 MMP8 MMP9 MPO MRC2 MSMP MSR1 MST1 MUC16 MUSK MVD MYOC NAAA NAGLU NAXE NCAM1 NCAN NCR1 NECTIN2 NECTIN4 NEGR1 NEK7 NELL1 NFKB1 NID1 NID2 NLGN1 NLGN2 NMB NMT1 NNMT NOG NOTCH1 NOTCH3 NOTUM NPNT NPPA NPPB NPTX2 NPW NQO1 NQO2 NRBP1 NRP1 NRXN3 NT5E NTF3 NTM NTN1 NTN4 NTNG1 NTRK2 NTRK3 NUCB1 OBP2B OGN OLFM2 OLFML3 OLR1 OMD OMG OPCML OXT P4HB PAK4 PAM PARP1 PATE4 PCOLCE PCOLCE2 PCSK1 PCSK2 PCSK7 PCSK9 PCYOX1 PDCD1LG2 PDE4A PDE5A PDGFA PDGFD PDGFRA PDGFRB PDGFRL PDK1 PENK PF4 PF4V1 PGD PGLYRP1 PGLYRP2 PGLYRP3 PI3 PIGR PIK3CG PIP PKLR PLA2G12B PLA2G2A PLA2G7 PLA2R1 PLAT PLAU PLAUR PLCG2 PLEK PLG PLTP PLXNC1 PMEL PNLIP PNLIPRP1 PNP POGLUT1 POMC POR POSTN PPIC PPID PPIE PPIH PPIL1 PPT1 PRCP PREP PRKCA PRKCB PRKCSH PROC PROK2 PROS1 PRSS22 PRSS27 PRSS3 PRSS8 PRTN3 PSAP PSMB1 PSMB4 PTGDS PTGFRN PTHLH PTK7 PTN PTPN7 PTPRJ PTPRS PXDN PYGL PYY PZP QDPR QPCT RBP4 RECQL REG1A REG1B REG3A REG3G REG4 RELT REN RET RETN RIPK2 RNASE1 RNASE2 RNASE3 RNASE6 RNASET2 RNPEP ROR1 ROR2 RPN1 RPS6KA1 RRM1 RRM2B RSPO1 RSPO3 RSPO4 RTN4R S100A12 S100A7 S100A9 SAA1 SAA2 SAA4 SCG3 SCGB3A1 SCGN SCUBE1 SCUBE3 SDF2 SECTM1 SELE SELL SELP SELPLG SEMA3C SEMA3E SEMA3G SEMA4D SEMA6B SEMA7A SERPINA1 SERPINA10 SERPINA11 SERPINA12 SERPINA3 SERPINA4 SERPINA5 SERPINA9 SERPINB1 SERPINB13 SERPINB4 SERPINB5 SERPINB8 SERPINC1 SERPIND1 SERPINE1 SERPINE2 SERPINF1 SERPING1 SFRP1 SFRP4 SFTPB SFTPD SGK3 SHBG SHH SIAE SIGLEC1 SIGLEC12 SIGLEC6 SIGLEC7 SIGLEC9 SIRPA SIRPB1 SIRPG SLAMF6 SLAMF7 SLIT2 SLPI SMOC1 SMOC2 SMPD1 SMPDL3A SNAP29 SNCA SOD3 SORD SPARC SPARCL1 SPHK1 SPINK1 SPINK2 SPINK4 SPINK5 SPINK6 SPINT1 SPINT2 SPINT3 SPOCK2 SPOCK3 SPON2 SPP1 SRGN ST3GAL1 STAT3 STAT6 STC1 SULT2A1 SYK TAC1 TAFA5 TAPBPL TCN1 TCN2 TEC TEK TF TFF1 TFF2 TFF3 TFPI TFPI2 TFRC TG TGFBI TGFBR3 TGM2 TGM3 THBS1 THBS2 THBS3 THBS4 THSD1 TIE1 TIMP2 TIMP3 TIMP4 TINAGL1 TLL1 TLR1 TLR2 TLR3 TNC TNFAIP6 TNFRSF11B TNFRSF17 TNFRSF19 TNFRSF1A TNFRSF1B TNFRSF21 TNFSF12 TNFSF13B TNFSF14 TNFSF15 TNFSF8 TNR TPP1 TPSAB1 TREM1 TRIO TSG101 TTL TWSG1 TXNDC12 TYRO3 UBE2N UCMA UGT1A1 UGT1A6 ULK3 UPP1 VASN VEGFA VEGFC VIM VIT VSIR VWA1 VWA2 VWC2 VWF WFDC2 WFIKKN1 WFIKKN2 WIF1 XCL2
Column: aging-16-205867-s004.xlsx-Supplementary_Table_3-Unnamed_6

Genes (990): A1BG ACAN ACE ACP1 ACP5 ACP6 ACVRL1 ADA2 ADAM23 ADAM9 ADAMTS13 ADAMTS5 ADAMTSL1 ADGRE5 ADGRG1 ADH1A ADH1C ADH4 ADH5 ADH6 ADH7 ADIPOQ ADK ADM2 AFM AGRN AGRP AGT AHSG AKR1A1 AKR1B1 AKR1C3 ALCAM ALDH1A1 ALDH2 ALDH3A1 ALDH3B1 ALDH6A1 ALOX15B ALPG AMBP AMY1A AMY2A AMY2B ANG ANGPT1 ANGPT2 ANGPTL1 ANGPTL3 ANGPTL4 ANTXR2 ANXA1 ANXA2 AOC1 AOC2 APCS APOA1 APOA4 APOA5 APOB APOBEC3G APOC1 APOC3 APOE APOF APOH APOL1 APP ARSA ART4 ASGR1 ASIP ASPN ATP1B2 ATRN AZGP1 B4GALT1 BCAM BCAN BCHE BDNF BMP1 BMP7 BMPER BOC BOLA1 BOLA3 BPHL BPI BPIFA2 BPIFB1 BPNT1 BRSK2 BST1 BTC BTD BTN3A3 BTNL8 C1QC C1QL1 C1QTNF5 C1QTNF9 C1R C1RL C1S C3 C4BPA C5 C6 C7 C8G C9 CA1 CA10 CA11 CA12 CA13 CA3 CA6 CA8 CACNA2D3 CALCB CAMK2D CAMP CAPN2 CASP3 CAT CBLIF CBLN1 CBLN4 CBR1 CBR3 CCDC80 CCL11 CCL14 CCL16 CCL17 CCL18 CCL19 CCL21 CCL22 CCL23 CCL25 CCL27 CCL28 CCL3 CCL3L1 CCL5 CCL7 CCL8 CCN3 CCN4 CCN5 CCNH CD109 CD14 CD160 CD177 CD200 CD200R1 CD209 CD244 CD248 CD274 CD300A CD300C CD33 CD36 CD4 CD46 CD48 CD55 CD58 CD59 CD5L CD68 CD7 CD72 CD86 CD8A CDCP1 CDH5 CDNF CEACAM8 CEL CELA2A CES1 CFD CFH CFHR1 CFHR2 CFHR3 CFHR4 CFHR5 CFI CHAD CHGA CHGB CHI3L1 CHI3L2 CHIT1 CHL1 CHRD CHRDL2 CHST11 CHST12 CHST4 CHST9 CILP2 CLEC11A CLEC3B CLEC4C CLPS CLSTN1 CNDP1 CNP CNTFR CNTN1 CNTN2 CNTN4 COCH COL10A1 COL15A1 COL18A1 COL1A1 COL28A1 COL2A1 COL3A1 COL6A1 COL6A2 COL6A3 COL9A1 COLEC10 COMP COMT CP CPA4 CPB1 CPB2 CPM CPN2 CPQ CPXM1 CPZ CR1 CR2 CREG1 CRH CRHBP CRIPTO CRISP2 CRISPLD2 CRLF1 CRP CRTAC1 CRTAM CSF1R CSF2RB CSK CST1 CST2 CST3 CST4 CST5 CST6 CST7 CTRB1 CTRB2 CTSB CTSD CTSE CTSF CTSH CTSS CTSV CTSZ CX3CL1 CXCL1 CXCL10 CXCL11 CXCL12 CXCL16 CXCL5 CXCL6 CXCL9 CYB5D2 CYTL1 DAPK2 DCLK1 DDOST DEFA5 DEFB1 DEFB104A DEFB4A DKK1 DKK3 DKKL1 DLD DLK1 DLL4 DMKN DNAJB11 DPEP1 DPEP2 DPP7 DPT DSCAM DUT EBI3 ECM1 EDAR EDIL3 EFEMP1 EFNA5 EGF EGFLAM EGFR EGLN1 ELANE EMILIN3 ENDOU ENG ENGASE ENPEP ENPP2 ENPP5 ENPP6 ENPP7 ENTPD1 ENTPD6 EPHA1 EPHA10 EPHA2 EPHA4 EPHA5 EPHB1 EPHB2 EPHB4 EPHB6 EPO ERAP1 ERBB3 ESAM ESM1 F10 F11 F13B F2 F5 F7 FABP1 FABP2 FABP4 FAM20A FAM3B FAP FAS FASN FBLN1 FBLN5 FBP1 FCER2 FCGR2A FCGR2B FCGR3A FCGR3B FCN1 FCN2 FCN3 FCRL1 FCRL3 FCRL4 FCRL6 FER FGF2 FGF23 FGFBP1 FGFBP3 FGFR1 FGFR3 FGG FGL1 FGL2 FGR FJX1 FKBP1B FKBP2 FKBP4 FKBP7 FLRT2 FLT1 FLT4 FMOD FN1 FOLH1 FOLR2 FOLR3 FRZB FSTL1 FSTL3 FSTL4 GAA GALP GAPDH GAS6 GC GDF15 GFER GGH GGPS1 GHR GIP GKN2 GLB1 GLO1 GLUL GNLY GNPTG GNRH2 GNS GP1BA GP5 GPC1 GPC5 GPC6 GPNMB GPX7 GREM1 GREM2 GRN GSN GSR GSS GSTA1 GSTM1 GSTM3 GSTM4 GSTO1 GSTP1 GSTT2B GSTZ1 GUCA2B GUSB GZMA GZMB GZMK GZMM H6PD HABP4 HAGH HAPLN1 HAPLN4 HBEGF HDGF HEBP1 HGF HGFAC HHIP HMOX1 HP HPGDS HPSE HRG HSD17B14 HSP90B1 HSPB1 HSPG2 HTN3 HTRA1 HYAL1 IBSP ICAM1 ICAM4 ICOSLG IDO1 IFNAR1 IFNGR1 IFNL3 IGF1R IGF2R IGFALS IGFBP1 IGFBP2 IGFBP3 IGFBP4 IGFBP5 IGFBP6 IGFBP7 IGLL1 IGSF8 IHH IL10RB IL11RA IL12B IL12RB1 IL15RA IL16 IL17B IL17RA IL18R1 IL18RAP IL1R1 IL1R2 IL1RAP IL1RN IL20RA IL22 IL22RA2 IL2RA IL2RB IL33R IL36R IL5RA IL6R IL6ST IL7R IL9 INHBA INHBB INHBC INSL5 INSR IRAK4 ISG15 ISLR2 ITGA2 ITIH1 ITIH2 ITIH3 ITIH4 ITIH5 ITLN1 JAG1 KDR KIR2DL3 KIR2DL4 KIRREL2 KIT KL KLK10 KLK11 KLK12 KLK13 KLK14 KLK3 KLK7 KLK8 KLKB1 KLRB1 KNG1 KYNU LACRT LAG3 LAMC2 LAP3 LBP LCN1 LCN2 LCT LDHA LDHB LEAP2 LECT2 LEFTY2 LEPR LGALS3 LGALS3BP LGALS9 LGMN LGR4 LGR5 LHB LIFR LILRA2 LILRA4 LILRA5 LILRA6 LILRB1 LILRB2 LILRB5 LINGO1 LIPN LOXL3 LPO LRIG3 LRP8 LRPAP1 LRRC4B LRRC4C LTBP4 LTF LUM LY75 LY9 LYZ MANBA MANF MAP2K1 MAP2K3 MAP3K3 MAPK12 MAPK13 MAPK3 MAPK8 MAPK9 MAPKAPK2 MARK3 MASP1 MATN2 MATN3 MATN4 MBL2 MCL1 MDK MET METAP1 MFAP2 MFAP4 MFGE8 MFNG MGP MIA MIF MINPP1 MLN MMP1 MMP10 MMP13 MMP16 MMP19 MMP2 MMP7 MMP8 MMP9 MPO MRC1 MRC2 MSMB MSMP MSR1 MST1 MUC16 MUSK MVD MYOC NAAA NAGLU NAXE NBL1 NCAM1 NCAN NCR1 NECTIN2 NECTIN4 NEGR1 NEK7 NELL1 NFKB1 NID1 NID2 NLGN1 NLGN2 NMB NMT1 NNMT NOG NOTCH1 NOTCH3 NOTUM NPNT NPPA NPPB NPTX2 NPW NQO1 NQO2 NRBP1 NRP1 NRXN3 NT5E NTF3 NTM NTN1 NTN4 NTNG1 NTRK2 NTRK3 NUCB1 OBP2B OGN OLFM2 OLFML3 OLR1 OMD OMG OPCML OXT P4HB PAK4 PAM PARP1 PATE4 PCOLCE PCOLCE2 PCSK1 PCSK2 PCSK7 PCSK9 PCYOX1 PDCD1LG2 PDE4A PDE5A PDGFA PDGFD PDGFRA PDGFRB PDGFRL PDK1 PENK PF4 PF4V1 PGD PGLYRP1 PGLYRP2 PGLYRP3 PI3 PIGR PIK3CG PIP PKLR PLA2G12B PLA2G2A PLA2G7 PLA2R1 PLAT PLAU PLAUR PLCG2 PLEK PLG PLTP PLXNC1 PMEL PNLIP PNLIPRP1 PNLIPRP2 PNP POGLUT1 POMC POR POSTN PPIC PPID PPIE PPIH PPIL1 PPT1 PRCP PREP PRKCA PRKCB PRKCSH PROC PROK2 PROS1 PRSS1 PRSS22 PRSS27 PRSS3 PRSS8 PRTN3 PSAP PSMB1 PSMB4 PTGDS PTGFRN PTHLH PTK7 PTN PTPN7 PTPRJ PTPRS PXDN PYGL PYY PZP QDPR QPCT QSOX2 RBP4 RECQL REG1A REG1B REG3A REG3G REG4 RELT REN RET RETN RIPK2 RNASE1 RNASE2 RNASE3 RNASE4 RNASE6 RNASET2 RNPEP ROR1 ROR2 RPN1 RPS6KA1 RRM1 RRM2B RSPO1 RSPO3 RSPO4 RTN4R S100A12 S100A7 S100A9 SAA1 SAA2 SAA4 SCG3 SCGB3A1 SCGN SCUBE1 SCUBE3 SDF2 SECTM1 SELE SELL SELP SELPLG SEMA3C SEMA3E SEMA3G SEMA4D SEMA6B SEMA7A SERPINA1 SERPINA10 SERPINA11 SERPINA12 SERPINA3 SERPINA4 SERPINA5 SERPINA9 SERPINB1 SERPINB13 SERPINB4 SERPINB5 SERPINB8 SERPINC1 SERPIND1 SERPINE1 SERPINE2 SERPINF1 SERPINF2 SERPING1 SFRP1 SFRP4 SFTPB SFTPD SGK3 SHBG SHH SIAE SIGLEC1 SIGLEC12 SIGLEC5 SIGLEC6 SIGLEC7 SIGLEC9 SIRPA SIRPB1 SIRPG SLAMF6 SLAMF7 SLIT2 SLPI SMOC1 SMOC2 SMPD1 SMPDL3A SNAP29 SNCA SOD3 SORD SPARC SPARCL1 SPHK1 SPINK1 SPINK2 SPINK4 SPINK5 SPINK6 SPINT1 SPINT2 SPINT3 SPOCK2 SPOCK3 SPON2 SPP1 SRGN ST3GAL1 STAT3 STAT6 STC1 SULT1A3 SULT2A1 SYK TAC1 TAFA5 TAPBPL TCN1 TCN2 TEC TEK TF TFF1 TFF2 TFF3 TFPI TFPI2 TFRC TG TGFBI TGFBR3 TGM2 TGM3 THBS1 THBS2 THBS3 THBS4 THSD1 TIE1 TIMP2 TIMP3 TIMP4 TINAGL1 TLL1 TLR1 TLR2 TLR3 TNC TNFAIP6 TNFRSF11B TNFRSF17 TNFRSF19 TNFRSF1A TNFRSF1B TNFRSF21 TNFSF12 TNFSF13B TNFSF14 TNFSF15 TNFSF8 TNR TPP1 TPSAB1 TREM1 TRIO TSG101 TTL TWSG1 TXNDC12 TYRO3 UBE2N UCMA UGT1A1 UGT1A6 ULK3 UPP1 VASN VEGFA VEGFC VIM VIT VSIR VWA1 VWA2 VWC2 VWF WFDC2 WFIKKN1 WFIKKN2 WIF1 XCL2
Column: aging-16-205867-s004.xlsx-Supplementary_Table_3-Unnamed_8

Paper: PMC11164478
